Paper: PMC7864995
Gene lists read by software from the paper's tables and supplementary files (Rummagene). Names were converted to human gene symbols, whatever the organism studied; row order is not kept.

Column: 42003_2021_1695_MOESM5_ESM.xlsx-Fig_2h-Unnamed_24
Caption: The source data underlying figures are provided as Supplementary Data **1**  Supplementary Data 1
Genes (19): ACKR2 ARHGEF15 ATP5PF BAG6 C3 C5 C7 C9 DIO2 ENPP3 F10 F2 F8 GPANK1 MSH5 NDUFA2 PLEKHM1 PRB3 UBA7
